Paper: PMC3751849
Gene lists read by software from the paper's tables and supplementary files (Rummagene). Names were converted to human gene symbols, whatever the organism studied; row order is not kept.

Column: 1471-2350-14-83.nxml--Gene
Caption: Exome sequencing of the proband resulted in 1**2**  Summary of novel non-synonymous coding homozygous variants in patientSETXOCRLARHGAP24ARSFTKTL1DSPPC10orf68PLA2G4EC14orf64
Genes (8): SETX, CCDC7, DSPP, OCRL, ARHGAP24, ARSF, PLA2G4E, TKTL1
